Paper: PMC6201634
Gene lists read by software from the paper's tables and supplementary files (Rummagene). Names were converted to human gene symbols, whatever the organism studied; row order is not kept.

Column: 12864_2018_5165_MOESM1_ESM.xlsx-Table_s5-Table_s5_Overlapped_genes_between_subtype_I_specific_genes_and_chemo-resistant_genes
Caption: and 52 cases of EAC were collected from three independent cohorts, including TCGA [20], GSE**1**  Table S1. Clinical features of two EAC molecular subtypes. Table S2. Differentially expressed genes between two EAC molecular subtypes by SAMseq. Table S3. Biological processes annotation of Gene Ontology for differentially expressed genes from SAMseq. Table S4. KEGG Pathway annotation for differentially expressed genes from SAMseq. Table S5. Overlapped genes between subtype I specific genes and chemo-resistant genes. Table S6. The mean number of mutations per case in different EAC subtypes by TCGA exome-seq data. (XLSX 94 kb)
Genes (37): ADGRF4, ATP6V0A4, BMP7, CLCA4, CYP24A1, DMRTA2, FGFBP1, GPA33, KLK11, KLK12, KLK13, KLK8, KLK9, KLRG2, KRT15, KRT23, LGALS7B, LRATD1, LYPD3, MEAK7, NAA20, NDRG4, OTUB2, PADI1, PADI3, PPP2R2C, RGS20, SCEL, SERTAD1, SLC13A5, SYTL5, TMEM63C, TMPRSS11B, TMPRSS11E, TMPRSS13, TNFSF9, UPK1A
